Paper: PMC4460959
Source: Rummagene, which extracts columns of genes from supplementary tables. Genes are given as human symbols even where the study used another organism, and not in the table's order.

Column: 13059_2015_668_MOESM17_ESM.xlsx-Sheet1-GENE_ID
Genes (1769): ADAMTS17 ADAMTS19 ADAR ADGRA1 ADNP ADNP2 AEBP2 AFF1 AFF3 AFF4 AHCTF1 AHDC1 AHR AIRE AKAP8 AKAP8L AKNA ALX1 ALX3 ALX4 ANAPC2 ANKZF1 AP5Z1 APTX AR ARGFX ARID2 ARID3A ARID5B ARNT ARNT2 ARX ASCL1 ASCL2 ASCL3 ASCL4 ASH1L ATF1 ATF2 ATF3 ATF4 ATF5 ATF6 ATF7 ATMIN ATOH1 ATOH7 ATOH8 ATXN7 BACC1 BACH1 BACH2 BARHL1 BARHL2 BARX1 BARX2 BATF BATF2 BATF3 BAZ2A BAZ2B BBX BCL11A BCL11B BCL6 BCL6B BCLAF1 BDP1 BMAL1 BMAL2 BMP2 BNC1 BNC2 BOLA1 BOLA3 BPNT1 BRD9 BRPF1 BSX CAMTA1 CAMTA2 CARHSP1 CASP8AP2 CASZ1 CBFB CBLL1 CBLL2 CBX2 CCDC71 CD36 CDC5L CDX1 CDX2 CDX4 CEBPA CEBPB CEBPE CEBPG CEBPZ CENPB CENPT CHD1 CHD2 CHD6 CHD7 CHD9 CHRAC1 CIC CIZ1 CLOCK COPS2 COPS3 COPS4 CPSF4 CPSF4L CPXCR1 CRAMP1 CREB1 CREB3 CREB3L1 CREB3L2 CREB3L3 CREB3L4 CREB5 CREBL2 CREBRF CREBZF CREM CRX CSDC2 CSDE1 CTCF CTCFL CUL1 CUL2 CUL3 CUL4A CUL4B CUL5 CUX1 CUX2 CXXC1 DACH1 DACH2 DBP DBX1 DBX2 DDIT3 DEAF1 DEK DEPDC1 DEPDC1B DEPDC4 DEPDC5 DEPDC7 DHX34 DHX57 DISP3 DLX1 DLX2 DLX3 DLX4 DLX5 DLX6 DMAP1 DMBX1 DMC1 DMRT1 DMRT2 DMRT3 DMRTA1 DMRTA2 DMRTB1 DMRTC2 DMTF1 DNAAF9 DNAJC1 DNAJC2 DNAJC21 DOT1L DPF1 DPF2 DPF3 DPRX DR1 DRAP1 DRGX DSP DUS3L DUSP12 DUXA DVL1 DVL2 DVL3 DZIP1 DZIP1L E2F1 E2F2 E2F3 E2F4 E2F5 E2F6 E2F7 E2F8 E4F1 EBF1 EBF3 EBF4 EDF1 EEA1 EGR1 EGR2 EGR3 EGR4 EHF EIF3K ELF1 ELF2 ELF3 ELF4 ELF5 ELK1 ELK3 ELK4 EMX1 EMX2 EN1 EN2 EOMES EP400 EPAS1 ERF ERG ESR1 ESR2 ESRRA ESRRB ESRRG ESX1 ETS1 ETS2 ETV1 ETV2 ETV3 ETV3L ETV4 ETV5 ETV6 ETV7 EVX1 EVX2 EWSR1 EXOC2 EZH1 EZH2 FAM170A FAM171B FARSA FARSB FBN1 FBXO41 FERD3L FEV FEZF1 FEZF2 FGD1 FIGLA FIZ1 FLI1 FMNL2 FOS FOSB FOSL1 FOSL2 FOXA1 FOXA2 FOXA3 FOXB1 FOXB2 FOXC1 FOXC2 FOXD2 FOXD3 FOXD4 FOXD4L1 FOXD4L3 FOXD4L5 FOXD4L6 FOXE1 FOXE3 FOXF1 FOXF2 FOXG1 FOXH1 FOXI1 FOXI2 FOXJ1 FOXJ2 FOXJ3 FOXK1 FOXK2 FOXL1 FOXL2 FOXM1 FOXN1 FOXN2 FOXN3 FOXN4 FOXO1 FOXO3 FOXO4 FOXP1 FOXP2 FOXP3 FOXP4 FOXQ1 FOXR1 FOXR2 FOXS1 GABPA GABPB1 GATA1 GATA2 GATA3 GATA4 GATA5 GATA6 GATAD1 GATAD2A GATAD2B GBX1 GBX2 GCM1 GCM2 GFI1 GFI1B GLI1 GLI2 GLI3 GLIS1 GLIS2 GLIS3 GMEB1 GMEB2 GON4L GPATCH8 GPR155 GRHL1 GRHL2 GRHL3 GRM6 GSC GSC2 GSX1 GSX2 GTF2E2 GTF2F1 GTF2F2 GTF2H2 GTF2IRD2 GTF2IRD2B GTF3A GZF1 H1-0 H1-1 H1-10 H1-2 H1-3 H1-4 H1-5 H1-6 H1-8 HAND1 HAND2 HBP1 HDX HELT HELZ HES1 HES2 HES3 HES4 HES5 HES6 HES7 HESX1 HEY1 HEY2 HEYL HHEX HIC1 HIC2 HIF1A HIF3A HIVEP1 HIVEP2 HIVEP3 HLA-DQB1 HLA-DQB2 HLA-DRB3 HLF HLX HMBOX1 HMG20A HMG20B HMGA1 HMGA2 HMGB1 HMGB2 HMGB3 HMGB4 HMX1 HMX2 HMX3 HNF1A HNF1B HNF4A HNF4G HOMEZ HOPX HOXA1 HOXA10 HOXA11 HOXA13 HOXA2 HOXA3 HOXA4 HOXA5 HOXA6 HOXA7 HOXA9 HOXB1 HOXB13 HOXB2 HOXB3 HOXB4 HOXB5 HOXB6 HOXB7 HOXB8 HOXB9 HOXC10 HOXC11 HOXC12 HOXC13 HOXC4 HOXC5 HOXC6 HOXC8 HOXC9 HOXD1 HOXD10 HOXD11 HOXD12 HOXD13 HOXD3 HOXD4 HOXD8 HOXD9 HP1BP3 HSF1 HSF2 HSF4 HSF5 ID1 ID2 ID3 ID4 IFI16 IKZF1 IKZF2 IKZF3 IKZF4 IKZF5 INF2 INSM1 INSM2 IQCN IRF1 IRF2 IRF3 IRF4 IRF5 IRF6 IRF7 IRF8 IRF9 IRX1 IRX2 IRX3 IRX4 IRX5 IRX6 ISL1 ISL2 ISX JAZF1 JDP2 JRKL JUN JUNB JUND KAT5 KCMF1 KIAA1549 KIN KLF1 KLF10 KLF11 KLF12 KLF13 KLF14 KLF15 KLF16 KLF17 KLF2 KLF3 KLF4 KLF5 KLF6 KLF7 KLF8 KLF9 KMT2A KMT2C KNTC1 KRABD5 KRTAP5-1 KRTAP5-9 LARP1 LARP4 LARP6 LARP7 LBX1 LBX2 LCOR LCORL LEF1 LENG9 LEUTX LGR4 LHX1 LHX2 LHX3 LHX4 LHX5 LHX6 LHX8 LHX9 LIN28B LMX1A LMX1B LYL1 MACF1 MAEL MAF MAFA MAFB MAFF MAFG MAFK MATR3 MAX MAZ MBD1 MBD2 MBD3 MBD4 MBNL1 MBNL2 MBNL3 MECP2 MEF2A MEF2B MEF2C MEF2D MEIS1 MEIS2 MEIS3 MEOX1 MEOX2 MESP1 MESP2 MET MGA MGMT MIDEAS MIER1 MIER2 MIER3 MINK1 MITF MIXL1 MKRN1 MKRN2 MKRN3 MKX MLLT1 MLLT3 MLX MLXIP MLXIPL MNT MNX1 MRPL28 MRRF MSC MSGN1 MST1R MSX1 MSX2 MTA1 MTA2 MTA3 MTF1 MXD1 MXD3 MXD4 MXI1 MYB MYBL1 MYBL2 MYC MYCL MYCN MYF5 MYF6 MYNN MYOD1 MYOG MYRF MYSM1 MYT1 MYT1L MZF1 NANOG NCOA1 NCOA2 NCOA3 NCOR1 NCOR2 NEUROD1 NEUROD2 NEUROD4 NEUROD6 NEUROG1 NEUROG2 NEUROG3 NFAT5 NFATC1 NFATC2 NFATC3 NFATC4 NFE2 NFE2L1 NFE2L2 NFE2L3 NFIA NFIB NFIC NFIL3 NFIX NFKB1 NFKB2 NFRKB NFX1 NFXL1 NFYA NFYB NFYC NHLH1 NHLH2 NKRF NKX2-1 NKX2-2 NKX2-3 NKX2-4 NKX2-5 NKX2-6 NKX2-8 NKX3-1 NKX3-2 NKX6-1 NKX6-2 NKX6-3 NOBOX NOC3L NOC4L NOTO NPAS1 NPAS2 NPAS3 NPAS4 NR0B1 NR0B2 NR1D1 NR1D2 NR1H2 NR1H3 NR1H4 NR1I2 NR1I3 NR2C1 NR2C2 NR2E1 NR2E3 NR2F1 NR2F2 NR2F6 NR3C1 NR3C2 NR4A1 NR4A2 NR4A3 NR5A1 NR5A2 NR6A1 NRF1 NRK NRL NSD2 NUFIP1 NUP42 OLIG1 OLIG2 OLIG3 ONECUT1 ONECUT2 ONECUT3 OSR1 OSR2 OTOP3 OTP OTX1 OTX2 OVOL1 OVOL2 PARP12 PATZ1 PAWR PAX1 PAX2 PAX3 PAX4 PAX5 PAX6 PAX7 PAX8 PAX9 PBRM1 PBX1 PBX2 PBX3 PBX4 PCGF6 PCSK6 PDS5B PDX1 PGR PHB2 PHF20 PHF21A PHOX2A PHOX2B PITX1 PITX2 PITX3 PKHD1 PKHD1L1 PKNOX1 PKNOX2 PLAG1 PLAGL1 PLAGL2 PLEK PLEK2 PLEKHA4 PLXNA1 PLXNA2 PLXNA3 PLXNA4 PLXNB1 PLXNB2 PLXNB3 PLXNC1 PLXND1 PMS1 POGK POGZ POLE3 POLE4 POLR2L POU1F1 POU2F1 POU2F2 POU2F3 POU3F1 POU3F2 POU3F3 POU3F4 POU4F1 POU4F2 POU4F3 POU5F1 POU6F1 POU6F2 PPARA PPARD PPARG PPP1R10 PPP1R13L PPP2R3B PRB3 PRB4 PRDM1 PRDM10 PRDM12 PRDM13 PRDM14 PRDM15 PRDM16 PRDM2 PRDM4 PRDM5 PRDM6 PRDM7 PRDM8 PRDM9 PREB PRMT3 PROP1 PROX1 PROX2 PRR12 PRR3 PRRX1 PRRX2 PSMD11 PSMD12 PTF1A RAD51 RAG1 RAPGEF3 RAPGEF4 RAPGEF5 RARA RARB RARG RAX RAX2 RBAK RBM10 RBM20 RBM22 RBM26 RBM27 RBM5 RBM6 RBPJ RBPJL RBSN RC3H1 RC3H2 RCOR1 RCOR2 RCOR3 REL RELA RELB RELL2 REPIN1 RERE REST RFX1 RFX2 RFX3 RFX4 RFX5 RFX6 RFX7 RFXANK RGS11 RGS6 RGS7 RGS9 RHOXF1 RHOXF2 RHOXF2B RIOK2 RLF RNASE2 RNF113A RNF113B RNF114 RNF125 RNF138 RNF166 RORA RORB RORC RPA2 RPA4 RREB1 RUNX1 RUNX2 RUNX3 RXRA RXRB RXRG SALL1 SALL2 SALL3 SALL4 SATB1 SATB2 SCAPER SCML4 SCRT1 SCRT2 SEBOX SEMA4A SETBP1 SETDB1 SETDB2 SF3A2 SF3A3 SHOX SHOX2 SHPRH SIM1 SIM2 SIX1 SIX2 SIX3 SIX4 SIX5 SIX6 SKI SKIDA1 SKIL SLC22A4 SLC2A4RG SLC30A9 SLC39A10 SLC4A10 SMAD1 SMAD2 SMAD3 SMAD4 SMAD5 SMAD6 SMAD7 SMAD9 SMARCA1 SMARCA5 SMARCC1 SMARCC2 SMARCE1 SNAI1 SNAI2 SNAI3 SNAPC4 SOHLH1 SOHLH2 SORBS2 SOX1 SOX10 SOX11 SOX12 SOX13 SOX14 SOX15 SOX17 SOX18 SOX2 SOX21 SOX3 SOX30 SOX4 SOX5 SOX6 SOX7 SOX8 SOX9 SP1 SP100 SP110 SP140 SP2 SP3 SP4 SP5 SP6 SP7 SP8 SPDEF SPI1 SPIB SPIC SRCAP SREBF1 SREBF2 SRF SRY SSB SSH1 SSH2 SSH3 SSRP1 ST18 STAT1 STAT2 STAT3 STAT4 STAT5A STAT5B STAT6 SUZ12 TAL1 TAL2 TAX1BP1 TBR1 TBX1 TBX10 TBX15 TBX18 TBX19 TBX2 TBX20 TBX21 TBX22 TBX3 TBX4 TBX5 TBX6 TBXT TCEAL8 TCF12 TCF15 TCF19 TCF20 TCF21 TCF23 TCF24 TCF25 TCF3 TCF4 TCF7 TCF7L1 TCF7L2 TCFL5 TEAD1 TEAD2 TEAD3 TEAD4 TEF TERB1 TERF1 TERF2 TERF2IP TFAM TFAP2A TFAP2B TFAP2C TFAP2D TFAP2E TFAP4 TFCP2 TFCP2L1 TFDP1 TFDP2 TFDP3 TFE3 TFEB TFEC TGIF1 TGIF2 TGIF2LX TGIF2LY THAP1 THAP10 THAP11 THAP12 THAP2 THAP3 THAP4 THAP5 THAP6 THAP7 THAP8 THAP9 THRA THRB TIGD2 TIGD3 TIGD4 TIGD5 TIGD6 TIGD7 TIPARP TLX1 TLX2 TLX3 TOE1 TOX TOX2 TOX3 TOX4 TP53 TP63 TP73 TPRX1 TRAFD1 TRERF1 TRIM23 TRIM3 TRIM32 TRIT1 TRMT1 TRPS1 TSC22D1 TSC22D2 TSC22D3 TSC22D4 TSHZ1 TSHZ2 TSHZ3 TTF1 TUB TUT1 TUT4 TUT7 TWIST1 U2AF1 U2AF1L4 UBE2K UBP1 UBR4 UBTF UNCX UNK UNKL USF1 USF2 USF3 USP39 VAX1 VAX2 VDR VENTX VEZF1 VPS72 VSX1 VSX2 WDHD1 WIZ WNT8B WT1 XBP1 XPA YBX1 YBX2 YBX3 YEATS2 YEATS4 YOD1 YY1 YY2 ZBED1 ZBED2 ZBED3 ZBED4 ZBP1 ZBTB1 ZBTB10 ZBTB11 ZBTB12 ZBTB14 ZBTB16 ZBTB17 ZBTB18 ZBTB2 ZBTB20 ZBTB21 ZBTB22 ZBTB24 ZBTB25 ZBTB26 ZBTB3 ZBTB32 ZBTB33 ZBTB34 ZBTB35 ZBTB37 ZBTB38 ZBTB39 ZBTB4 ZBTB40 ZBTB41 ZBTB43 ZBTB44 ZBTB45 ZBTB46 ZBTB47 ZBTB48 ZBTB5 ZBTB6 ZBTB7A ZBTB7B ZBTB7C ZBTB9 ZC3H10 ZC3H11A ZC3H13 ZC3H14 ZC3H15 ZC3H18 ZC3H3 ZC3H4 ZC3H6 ZC3H7A ZC3H7B ZC3H8 ZC3HAV1 ZDHHC11 ZDHHC19 ZEB1 ZEB2 ZFAT ZFHX2 ZFHX3 ZFHX4 ZFP1 ZFP14 ZFP2 ZFP28 ZFP3 ZFP30 ZFP36 ZFP36L1 ZFP36L2 ZFP37 ZFP41 ZFP42 ZFP57 ZFP62 ZFP64 ZFP69 ZFP69B ZFP82 ZFP90 ZFP91 ZFP92 ZFPM1 ZFPM2 ZFR ZFR2 ZFX ZFY ZFYVE26 ZGPAT ZHX1 ZHX2 ZHX3 ZIC1 ZIC2 ZIC3 ZIC4 ZIC5 ZIK1 ZIM2 ZIM3 ZKSCAN1 ZKSCAN2 ZKSCAN3 ZKSCAN4 ZKSCAN5 ZKSCAN7 ZKSCAN8 ZMAT1 ZMAT2 ZMAT3 ZMAT4 ZMAT5 ZNF10 ZNF100 ZNF101 ZNF106 ZNF107 ZNF112 ZNF114 ZNF117 ZNF12 ZNF121 ZNF124 ZNF132 ZNF133 ZNF134 ZNF135 ZNF136 ZNF138 ZNF14 ZNF140 ZNF141 ZNF142 ZNF143 ZNF146 ZNF148 ZNF154 ZNF155 ZNF157 ZNF16 ZNF160 ZNF165 ZNF169 ZNF17 ZNF174 ZNF175 ZNF177 ZNF18 ZNF180 ZNF181 ZNF182 ZNF184 ZNF189 ZNF19 ZNF195 ZNF197 ZNF2 ZNF20 ZNF200 ZNF202 ZNF205 ZNF207 ZNF208 ZNF211 ZNF212 ZNF213 ZNF214 ZNF215 ZNF217 ZNF219 ZNF22 ZNF221 ZNF222 ZNF223 ZNF224 ZNF225 ZNF226 ZNF227 ZNF229 ZNF23 ZNF230 ZNF232 ZNF233 ZNF234 ZNF235 ZNF236 ZNF239 ZNF24 ZNF248 ZNF25 ZNF250 ZNF251 ZNF253 ZNF254 ZNF256 ZNF257 ZNF26 ZNF260 ZNF263 ZNF264 ZNF266 ZNF267 ZNF268 ZNF273 ZNF274 ZNF275 ZNF276 ZNF277 ZNF28 ZNF280A ZNF280B ZNF280C ZNF280D ZNF281 ZNF282 ZNF283 ZNF284 ZNF286A ZNF287 ZNF292 ZNF296 ZNF3 ZNF30 ZNF300 ZNF302 ZNF304 ZNF311 ZNF317 ZNF318 ZNF319 ZNF32 ZNF320 ZNF324 ZNF326 ZNF329 ZNF331 ZNF333 ZNF334 ZNF335 ZNF337 ZNF33A ZNF33B ZNF34 ZNF341 ZNF343 ZNF345 ZNF346 ZNF347 ZNF35 ZNF350 ZNF354A ZNF354B ZNF354C ZNF358 ZNF362 ZNF365 ZNF366 ZNF367 ZNF37A ZNF382 ZNF383 ZNF384 ZNF385A ZNF385B ZNF385C ZNF385D ZNF391 ZNF394 ZNF395 ZNF396 ZNF398 ZNF404 ZNF407 ZNF408 ZNF41 ZNF410 ZNF414 ZNF415 ZNF416 ZNF417 ZNF418 ZNF419 ZNF420 ZNF423 ZNF425 ZNF426 ZNF428 ZNF429 ZNF43 ZNF430 ZNF431 ZNF432 ZNF433 ZNF436 ZNF438 ZNF439 ZNF44 ZNF440 ZNF441 ZNF442 ZNF443 ZNF444 ZNF445 ZNF446 ZNF449 ZNF45 ZNF451 ZNF454 ZNF460 ZNF461 ZNF462 ZNF467 ZNF468 ZNF470 ZNF471 ZNF473 ZNF474 ZNF479 ZNF48 ZNF480 ZNF483 ZNF484 ZNF485 ZNF486 ZNF488 ZNF490 ZNF491 ZNF493 ZNF496 ZNF497 ZNF500 ZNF501 ZNF502 ZNF503 ZNF506 ZNF507 ZNF510 ZNF511 ZNF512 ZNF512B ZNF513 ZNF514 ZNF516 ZNF517 ZNF518A ZNF518B ZNF519 ZNF521 ZNF524 ZNF526 ZNF527 ZNF528 ZNF529 ZNF530 ZNF532 ZNF536 ZNF540 ZNF541 ZNF543 ZNF544 ZNF546 ZNF547 ZNF548 ZNF549 ZNF550 ZNF551 ZNF552 ZNF554 ZNF555 ZNF556 ZNF557 ZNF558 ZNF559 ZNF560 ZNF561 ZNF562 ZNF563 ZNF564 ZNF565 ZNF566 ZNF567 ZNF568 ZNF569 ZNF57 ZNF570 ZNF571 ZNF572 ZNF573 ZNF574 ZNF575 ZNF576 ZNF577 ZNF578 ZNF579 ZNF580 ZNF581 ZNF582 ZNF583 ZNF584 ZNF585A ZNF585B ZNF586 ZNF587 ZNF589 ZNF592 ZNF593 ZNF594 ZNF595 ZNF596 ZNF597 ZNF598 ZNF599 ZNF600 ZNF605 ZNF606 ZNF607 ZNF608 ZNF609 ZNF610 ZNF611 ZNF613 ZNF615 ZNF616 ZNF618 ZNF619 ZNF620 ZNF621 ZNF622 ZNF623 ZNF624 ZNF625 ZNF626 ZNF627 ZNF628 ZNF629 ZNF638 ZNF639 ZNF641 ZNF644 ZNF646 ZNF648 ZNF649 ZNF652 ZNF653 ZNF654 ZNF655 ZNF658 ZNF660 ZNF662 ZNF664 ZNF665 ZNF667 ZNF668 ZNF669 ZNF670 ZNF671 ZNF672 ZNF674 ZNF675 ZNF676 ZNF677 ZNF678 ZNF679 ZNF680 ZNF681 ZNF682 ZNF683 ZNF684 ZNF687 ZNF688 ZNF689 ZNF69 ZNF691 ZNF692 ZNF695 ZNF696 ZNF697 ZNF699 ZNF7 ZNF70 ZNF700 ZNF701 ZNF703 ZNF704 ZNF705A ZNF705D ZNF706 ZNF707 ZNF708 ZNF709 ZNF71 ZNF710 ZNF711 ZNF713 ZNF714 ZNF716 ZNF717 ZNF718 ZNF721 ZNF738 ZNF74 ZNF740 ZNF746 ZNF747 ZNF749 ZNF750 ZNF75A ZNF75D ZNF76 ZNF761 ZNF763 ZNF764 ZNF765 ZNF766 ZNF768 ZNF77 ZNF770 ZNF771 ZNF772 ZNF773 ZNF774 ZNF775 ZNF776 ZNF777 ZNF778 ZNF780A ZNF780B ZNF782 ZNF783 ZNF784 ZNF786 ZNF787 ZNF789 ZNF79 ZNF790 ZNF791 ZNF792 ZNF793 ZNF799 ZNF8 ZNF80 ZNF800 ZNF804A ZNF804B ZNF805 ZNF808 ZNF81 ZNF821 ZNF823 ZNF827 ZNF829 ZNF83 ZNF830 ZNF831 ZNF835 ZNF836 ZNF837 ZNF839 ZNF84 ZNF841 ZNF843 ZNF845 ZNF846 ZNF85 ZNF875 ZNF90 ZNF91 ZNF92 ZNF93 ZNF98 ZNF99 ZNFX1 ZRSR2 ZSCAN1 ZSCAN10 ZSCAN12 ZSCAN16 ZSCAN18 ZSCAN2 ZSCAN20 ZSCAN21 ZSCAN22 ZSCAN23 ZSCAN25 ZSCAN26 ZSCAN29 ZSCAN31 ZSCAN32 ZSCAN4 ZSCAN5A ZSCAN5B ZSCAN9 ZUP1 ZXDA ZXDB ZXDC ZZZ3

Column: 13059_2015_668_MOESM13_ESM.xlsx-probe-gene_pair-Putative_probe-gene_pair_that_verified_by_MCF7_ChIP-PET
Genes (131): ABHD11 ACSL3 ALKBH1 ATP8B1 BAG3 BHLHE40 BMF BZW1 CAPN9 CBX4 CCDC125 CCND1 CGN CHPT1 CHST10 CISH CLDN3 CLDN4 COMTD1 COQ4 COX6C CRAMP1 CXXC5 DLG5 DSTN DUSP10 EFNA1 ELF3 ELMO2 ELP2 ERLIN2 EZR FASN FBXW4 FN1 FOXP1 GATA3 GLUL GPD2 GRHL2 GSE1 GSTZ1 H1-3 H2AC25 H2AC8 H2BC26 H2BC9 H3-3A H3-3B H3C6 H3C7 H3C8 HDAC11 IER3 IGF1R ING1 ITPRIPL2 KICS2 LRATD2 LTO1 MAGI3 MAP3K1 MAPKAPK3 MARCHF10 MEF2D MSI2 NAT9 NCOA3 NQO1 NSMCE1 OAZ3 OCEL1 PAWR PAXIP1 PBX1 PCBP1 PCYOX1L PEX1 PEX10 PLEKHF2 PLEKHG3 PMEPA1 POGZ POR PRR13 PSMD6 PTK2 PTP4A2 PTPN23 QSOX1 RAB11FIP1 RAB30 RER1 RNF139 RNF149 SCCPDH SELENOT SEMA4B SH2D4A SIAH2 SKIL SLC27A4 SLC38A1 SLC38A12 SLC39A6 SLC50A1 SOX13 SOX2 SPRED2 ST3GAL1 ST8SIA6 STC2 TBX3 TBX6 TECR THBS1 TIGD6 TLE3 TMEM270 TP53INP1 TPBG TRAF5 TRERF1 TUFT1 VPS37C WNK1 WWP1 ZFHX3 ZHX2 ZNF703 ZSWIM6

Column: 13059_2015_668_MOESM4_ESM.xlsx-Hyper-Gene
Genes (1500): A4GNT AADAT ABCA4 ABCG8 ABHD4 ABL1 ACADSB ACBD4 ACOT1 ACOT11 ACOT2 ACOT8 ACOX1 ACOX2 ACSL5 ACTB ACTN4 ACTR1B ACTR8 ACVR1C ADAMTS16 ADAMTS9 ADAP1 ADCY9 ADGRA1 ADGRA2 ADGRB1 ADGRG5 ADGRG7 ADGRL3 ADORA3 AFF1 AFF3 AGPAT4 AGPAT5 AHDC1 AJUBA AKAP5 AKIRIN2 ALAD ALDH1A2 ALDH2 ALDH3A1 ALK ALKBH3 ALPK3 ALPL AMD1 AMFR AMN ANKH ANKRD22 ANKRD30A ANKRD33 ANKRD35 ANKRD40 ANKS1A ANKS1B ANO5 ANPEP ANXA2 ANXA2R ANXA7 ANXA9 AOAH AOX1 AP1M1 APBB3 APOBEC4 APOH AQP1 AQP10 AQP2 AQP5 ARAP3 ARFIP1 ARG2 ARHGAP21 ARHGAP24 ARHGAP29 ARHGAP44 ARHGEF10 ARHGEF10L ARHGEF16 ARHGEF2 ARHGEF3 ARL15 ARL8B ARMC5 ARNT ARV1 ASAP2 ASB1 ASB5 ASIC4 ATAD3C ATCAY ATG10 ATG13 ATOSA ATP11B ATP2B2 ATP2C2 ATP6V0E1 ATP8A2 ATRNL1 ATXN1 ATXN3 AURKC AVEN AXIN2 B2M BACH2 BAHCC1 BAMBI BANP BARX2 BAZ2B BCL11A BEND4 BEND7 BEST4 BHLHE40 BIN2 BMF BMP6 BNC2 BOK BORCS7 BORCS8 BRSK1 BTBD6 BTBD7 BTBD8 BTG2 C10orf105 C10orf67 C10orf90 C10orf95 C14orf180 C14orf39 C1QTNF9B C1orf162 C1orf21 C22orf23 C5orf63 CA12 CACHD1 CACNB4 CACNG6 CACNG8 CADPS CALB2 CALCOCO2 CALHM1 CALHM2 CALM1 CALM2 CAMK1D CAMK2B CAMKV CANT1 CAPN8 CAPNS2 CASK CAST CASZ1 CATSPERB CAV3 CBR4 CCDC12 CCDC148 CCDC152 CCDC191 CCDC85C CCDC88C CCIN CCK CCL21 CCL25 CCN6 CCND2 CCNI CD101 CD200 CD53 CD84 CDC14B CDC42BPA CDC42EP5 CDH22 CDH23 CDH8 CDK14 CDK3 CDKL4 CDKN1C CDKN2C CDYL CEACAM7 CEBPD CELA2B CEP104 CEP85L CES4A CFAP210 CFAP299 CFAP58 CGNL1 CHD7 CHGA CHI3L2 CHMP2A CHRD CHRFAM7A CHRM2 CHST11 CHST13 CHST3 CHSY1 CHSY3 CHURC1 CIITA CIPC CIRSR CITED2 CLASP1 CLDN16 CLINT1 CLIP1 CLIP4 CLMN CLN8 CLXN CMC1 CMTM1 CMTM6 CNNM1 CNTN3 COBL COG2 COL13A1 COL17A1 COPS9 CORO2B CORT COX4I1 CP CPA1 CPD CPEB3 CPEB4 CPT1A CRADD CRB2 CREB3L1 CREBRF CRKL CRLF1 CRYL1 CSMD1 CSNK1E CSRNP1 CSRP1 CTDSP2 CTNNBIP1 CTSG CTXN3 CUBN CUEDC1 CUL1 CUL3 CWH43 CX3CL1 CXADR CXCL12 CXXC5 CYB5R5 CYP1A2 CYP24A1 CYP27C1 CYP2U1 CYP46A1 CYP4F12 CYP8B1 CYS1 CYTH3 CYTIP DAB1 DAB2 DAB2IP DACH1 DACH2 DACT1 DAD1 DAPL1 DAZAP2 DBX1 DCANP1 DCBLD2 DCT DDA1 DDR1 DDX60 DECR1 DELE1 DEPP1 DEXI DFFA DGAT2 DGKE DHCR24 DHRS3 DHRS7 DHTKD1 DIMT1 DIRAS3 DISP1 DLGAP2 DLX6 DMBT1 DNMT3L DOCK1 DOK4 DPP4 DPRX DRC10 DRC3 DUOX1 DUSP1 DUSP7 DUXA DYDC2 DYNC1I1 DYNLL2 DYRK3 DYRK4 EBLN2 ECT2L EDA2R EDN1 EEF1A1 EEF1A2 EFCAB11 EFCAB5 EFHD2 EFR3A EGFL7 EIF2B1 EIF3CL ELF2 ELFN1 ELK3 ELOVL1 ELOVL2 ELOVL6 ELP1 ELP6 EMC8 EML1 EML4 EMP1 ENO1 ENPP4 ENPP6 EOGT EPAS1 EPB41 EPHA4 EPHA7 EPHB3 EPHB6 EPHX1 EPM2A EPPK1 EPX ERAP2 ERG28 ERGIC1 ERLN ESD ESRRG ESYT2 ETF1 ETFRF1 ETV6 EVC2 EVL EXT1 FABP1 FABP2 FAF1 FAIM2 FAM107A FAM135B FAM149B1 FAM167A FAM170B FAM178B FAM217A FAM219B FAM222A FAM241A FAM53B FAM76A FARP1 FARP2 FAT3 FBLN5 FBN3 FBXL14 FBXL16 FBXL2 FBXL22 FBXL7 FBXO25 FEZF2 FGD4 FGF10 FGF13 FGF6 FGFR1 FGFR2 FGGY FHDC1 FHIP1A FKBP1B FKBP5 FLNB FLT1 FLT3 FNDC5 FOXA1 FOXA2 FOXA3 FOXD3 FOXG1 FOXK1 FOXO1 FOXP1 FOXQ1 FRMD1 FRYL FTCD FTO FYB2 FYCO1 FZD1 FZD5 FZD7 FZD8 GABRB3 GALC GALNT14 GALNT5 GALNT8 GALNT9 GALNTL6 GARNL3 GAS2 GASK1A GATA5 GCK GCNT2 GCSAML GDAP1 GDF7 GEMIN8 GFI1 GFOD1 GFPT2 GFRA1 GHITM GJB5 GK5 GLIPR1 GLIS2 GLT1D1 GM2A GNB4 GNG7 GOLGA5 GOLGA7B GOLT1A GOT1 GPATCH2 GPATCH2L GPER1 GPR101 GPR150 GPR160 GPR161 GPR18 GPR4 GPX5 GRAMD1C GRAMD2B GRHL1 GRIA1 GRIK2 GRM7 GSE1 GSKIP GSTA1 GSTA3 GSTO1 GSTZ1 GTF2H2C GTF3C5 GYPC H3-4 H6PD HAAO HABP4 HCN4 HHEX HIC1 HIF3A HIGD1B HINT1 HIVEP1 HKDC1 HLA-E HLF HMBOX1 HMCN1 HMGN3 HMGN4 HMOX2 HNF4G HOATZ HOOK3 HOXA1 HOXA10 HOXA11 HOXA13 HOXA2 HOXA3 HOXA4 HOXA5 HOXA6 HOXA7 HOXA9 HOXB1 HOXB13 HOXB2 HOXB3 HOXB4 HOXB5 HOXB6 HOXB8 HOXB9 HOXD1 HOXD10 HOXD11 HOXD9 HPCAL1 HPSE2 HRH2 HRK HSD17B13 HSD17B2 HSD17B3 HSPB3 HTR2A HTRA1 HUNK HYDIN IBA57 ICOSLG ID3 ID4 IDH3A IDI1 IDS IFFO2 IFNGR1 IL17A IL17RD IL17REL IL22RA2 IL34 IL4R IL5RA ILRUN INHA INHBB INIP INKA2 INPP5D INPP5K INTU IPCEF1 IPO5 IQSEC3 IRF2BP2 IRF2BPL IRX2 IRX3 IRX4 IRX6 ISOC1 ITFG2 ITGA2 ITGA6 ITGB1 ITGB5 ITM2B ITM2C ITPKB ITPR2 ITPRID2 ITPRIPL1 JADE1 JAG1 JAK1 JAK2 JAKMIP1 JAKMIP3 JAZF1 JPH1 JUN KAT2B KATNB1 KBTBD11 KBTBD12 KBTBD13 KBTBD6 KCNB2 KCNE1 KCNE2 KCNG2 KCNG4 KCNH5 KCNJ5 KCNK13 KCNMA1 KCTD10 KCTD6 KCTD9 KDM4A KDSR KIAA0513 KIAA1549L KIDINS220 KIF13B KIF25 KIRREL1 KITLG KLC4 KLF10 KLF11 KLF17 KLF7 KLF9 KLHDC2 KLHDC4 KLHL21 KLHL30 KLHL33 KLHL6 KLHL8 KMT2E KRT27 KRTAP5-7 KRTAP5-9 KY LACC1 LAMC3 LAMP5 LARP6 LDHAL6B LDLRAD1 LENG9 LEP LGALSL LGR5 LHPP LHX5 LIMA1 LINGO1 LIPH LITAF LMBR1 LMCD1 LONRF2 LOXL1 LPAR5 LPCAT1 LRCH1 LRIG1 LRP2 LRP5 LRRC28 LRRC31 LRRC32 LRRC52 LRRC66 LRRC70 LRRFIP1 LRRTM1 LRRTM4 LRTM2 MAB21L2 MAB21L3 MAF1 MAGEF1 MAML2 MAML3 MAP1LC3B MAP2K5 MAP3K7 MAP4K5 MAP6 MAPK10 MARCKS MASP2 MATK MAVS MAX MBIP MBNL2 MCEE MCFD2 MCM3AP MCPH1 MCTP2 MDGA2 MECOM MED16 MED7 MEF2C MEGF10 MEIS1 MEIS2 MESP1 MFF MGAM MGARP MGAT5B MGMT MIA3 MICAL3 MINDY1 MINDY4 MIPOL1 MLIP MLLT1 MLXIP MMP15 MMP17 MMP2 MMP28 MNMIP1 MOAP1 MOB4 MOK MPL MPZL1 MRFAP1 MRFAP1L1 MRGPRX2 MROH5 MROH7 MRPL42 MRPS21 MRPS27 MRPS6 MSI2 MSLN MSMO1 MSRA MSX2 MTHFSD MTMR9 MTNR1A MTREX MUC6 MUCL3 MVB12B MYADM MYO1B MYO1D MYO1H MYOF MYOZ1 MYRF MYT1L MZB1 NCK2 NCKAP5L NCOR2 NDFIP1 NDST1 NECTIN1 NEFL NEK6 NELL1 NEURL2 NEUROD2 NFE2L2 NFIL3 NFIX NFKBIA NFKBIE NGFR NGLY1 NHSL1 NIBAN1 NID2 NIPA1 NIPAL3 NIPBL NKAIN3 NKIRAS1 NKX2-1 NKX2-2 NKX2-3 NKX2-5 NKX6-2 NLRP12 NME6 NME9 NMUR1 NNT NOD1 NOG NOS1 NOTCH3 NOTUM NPAP1 NPY1R NR1H4 NR2F1 NR2F2 NR4A2 NRG1 NRG2 NRN1 NSA2 NSG2 NT5M NTF4 NTSR1 NUB1 NUTM2A NXPE2 NXPH2 OAS1 OAS2 OAS3 OCA2 ODAD3 ODF2L OLFM1 OPRK1 OR1C1 OR1F1 OR2J3 OTOS OTUD1 OTX1 OXTR PABPC5 PALD1 PALLD PAPPA2 PAPSS2 PAQR8 PARP11 PARVA PAWR PC PCDH11X PCDH18 PCDH19 PCDHA10 PCDHA11 PCDHA12 PCDHA13 PCDHA7 PCDHA8 PCDHA9 PCDHAC1 PCDHAC2 PCDHB1 PCDHB2 PCDHB3 PCDHB4 PCDHGA11 PCDHGC5 PCMTD1 PCNX2 PDCD4 PDE4C PDE6B PDE6C PDGFA PDZRN3 PER2 PEX10 PEX14 PFKP PGR PGRMC2 PHACTR1 PHF13 PHIP PHLPP1 PHLPP2 PID1 PIEZO1 PIGV PIK3C2B PIK3CD PIK3R1 PIK3R4 PINK1 PIP5K1C PITPNM2 PKHD1 PKLR PKP4 PLA2G4C PLA2G4D PLA2G5 PLA2R1 PLAGL1 PLAT PLCH2 PLCL1 PLD1 PLEK PLEKHA6 PLEKHB2 PLEKHG7 PLEKHH2 PLLP PLN PLPP7 PLTP PMP2 PNMA1 POLG POLR1E POMT2 PON2 POP5 POU2AF2 POU6F1 PPM1A PPP1R13B PPP1R14A PPP1R18 PPP1R21 PPP1R2B PPP1R3G PPP1R7 PPP2R5A PPP3CC PPP4R3A PPP6C PPY PRAC2 PRDM1 PRDM16 PREPL PRICKLE2 PRKCA PRKCE PRKCG PRKCH PRKCZ PRKG2 PRKN PRL PRLHR PRMT5 PROK2 PRPF8 PRPH2 PRPS1L1 PRR16 PRR29 PRSS57 PRXL2B PSAT1 PSEN2 PTCH1 PTCH2 PTGDR PTGER4 PTGFR PTH2R PTK7 PTMA PTN PTP4A1 PTPN14 PTPN20 PTPRF PTPRG PTTG1IP PUM1 PURG PVALB PVALEF PXDC1 PXN RAB3C RAB43 RAD17 RALGAPA1 RAP1A RAPGEF2 RARA RARG RASIP1 RASSF3 RASSF4 RAVER2 RBM20 RBM23 RBMS1 RBPMS RCBTB2 RCSD1 RELL2 RERE RESP18 RETREG1 REV3L RFLNB RFX1 RGMA RGMB RGPD1 RGPD3 RGPD4 RGR RGS7BP RHOH RIMBP3 RIN2 RIPK4 RMDN1 RMND5B RNF144A RNF150 RNF180 RNF182 RNF186 RNF213 RNF220 RNF38 ROCK2 ROM1 ROR1 RPAP2 RPE65 RPH3A RPL10A RPL15 RPL29 RPL32 RPL36 RPLP1 RPRD2 RPS23 RPS6KA1 RRAS2 RSPH4A RTN1 RTP4 RUSC2 RWDD2B RXRA RYR1 RYR3 SACK1B SACM1L SAMD8 SATB2 SAV1 SBK2 SCAND3 SCARB1 SCARB2 SCARF1 SCD SCD5 SCG3 SCGB2A1 SCN2B SCOC SCRG1 SDC3 SDE2 SDR9C7 SDS SEC24A SEC61A2 SECISBP2 SELE SEMA4A SEMA6D SENP6 SERINC2 SERINC5 SERPINE2 SERPINI2 SERTAD4 SESN1 SESN3 SESTD1 SETD7 SETMAR SFRP1 SFTPA1 SFTPA2 SFTPD SGCB SGCE SH2B3 SH3BP2 SH3BP4 SH3D19 SH3GL2 SH3RF1 SH3RF2 SHLD1 SIDT2 SIM1 SIRPG SIX1 SIX6 SKAP2 SKOR1 SKP2 SLC12A2 SLC12A7 SLC13A4 SLC14A2 SLC15A4 SLC16A1 SLC16A7 SLC16A8 SLC1A2 SLC22A9 SLC25A18 SLC25A20 SLC25A27 SLC25A28 SLC25A29 SLC25A33 SLC27A5 SLC30A8 SLC35B4 SLC38A10 SLC45A2 SLC45A4 SLC46A3 SLC4A7 SLC5A3 SLC67A2 SLC6A3 SLC9A2 SLC9A3 SLC9A4 SLC9A8 SMAD3 SMG5 SMIM11 SMIM12 SMIM24 SMIM3 SNTG1 SNU13 SNX1 SNX18 SNX2 SOCS1 SOCS2 SOCS5 SOFU1 SOS2 SOWAHB SOX1 SOX10 SOX13 SOX4 SOX9 SP4 SPATA22 SPATA24 SPATA7 SPATC1 SPATS1 SPESP1 SPPL2B SPRED1 SPRY2 SPRY4 SPTAN1 SPTBN1 SRD5A2 SSBP2 SSBP3 SSH1 SSH2 SSTR1 SSTR4 ST18 ST7 STAR STAT6 STAU2 STC2 STK32B STK32C STX12 SUCLG2 SUMF1 SUN1 SUSD5 SUSD6 SVEP1 SVIL SYCP2L SYDE1 SYN1 SYNE2 SYNGAP1 SYNJ2 SYNPO SYNPO2L SYPL1 SYT16 SYT3 SYTL3 SZT2 TACC1 TADA1 TADA2B TAFA2 TAFA3 TAGLN TAMM41 TAS1R1 TASOR TAT TATDN3 TBC1D10A TBC1D13 TBC1D14 TBC1D26 TBC1D5 TBCEL TBX19 TBX3 TBX5 TBXAS1 TC2N TCERG1L TCF7 TCF7L1 TCIM TCP11 TDRP TECPR2 TENT5A TENT5B TENT5C TESC TFAP2B TFAP4 TGFB2 THAP4 THPO THRA THRB TIAM2 TIE1 TIFAB TIGAR TIPE3 TLCD5 TLE1 TLR5 TLX3 TM4SF1 TM4SF4 TM9SF2 TMC2 TMC8 TMCO1 TMED10 TMED8 TMEM131L TMEM132B TMEM132C TMEM167A TMEM184B TMEM229B TMEM233 TMEM242 TMEM253 TMEM254 TMEM59 TMEM64 TMF1 TMPRSS11F TMT1A TNFAIP3 TNFRSF14 TNFSF13B TNIP1 TNKS TNNC2 TNRC6B TOGARAM2 TOMM20L TOMM7 TOP2B TOX4 TP53I11 TP53INP1 TPM2 TPPP2 TRAF3IP2 TRAFD1 TRAK1 TRAM2 TRAPPC9 TRARG1 TREM2 TREML1 TREML2 TRIB2 TRIM17 TRIM25 TRIM26 TRIM69 TRIM71 TRIM8 TRIP11 TSHZ2 TSPAN14 TSPYL2 TTC17 TTC22 TTC23L TTF1 TTLL2 TTLL6 TTYH3 TUBB2A TUBE1 TVP23A TXNDC15 UBE2H UBE3C UBE4B UBL3 UBXN7 UPK3B URAD URB1 USP24 USP29 USP36 USP38 USP9X UTRN VANGL1 VASH1 VASN VAT1L VEZF1 VGLL1 VIP VIPR2 VOPP1 VPS13D VPS36 VPS39 VPS4B VSTM2B VWC2 VXN WASF2 WASHC2C WBP1L WDPCP WDR19 WDR26 WDR48 WDR72 WDR89 WDSUB1 WFDC10B WNT11 WNT3A WNT4 WNT6 WNT9A WNT9B WRNIP1 WWTR1 XKR4 XKR6 XPNPEP1 XPO7 XYLT1 YPEL2 ZBTB11 ZBTB20 ZBTB34 ZBTB38 ZC3H18 ZCWPW1 ZCWPW2 ZDHHC1 ZEB1 ZFAND1 ZFAND2A ZFHX4 ZFP36L2 ZFYVE21 ZIC3 ZIM2 ZMIZ1 ZNF135 ZNF14 ZNF157 ZNF160 ZNF20 ZNF232 ZNF254 ZNF256 ZNF257 ZNF264 ZNF28 ZNF304 ZNF320 ZNF329 ZNF366 ZNF382 ZNF395 ZNF418 ZNF423 ZNF429 ZNF442 ZNF468 ZNF470 ZNF486 ZNF488 ZNF503 ZNF506 ZNF516 ZNF528 ZNF541 ZNF544 ZNF548 ZNF555 ZNF568 ZNF569 ZNF585A ZNF595 ZNF596 ZNF597 ZNF608 ZNF611 ZNF619 ZNF621 ZNF622 ZNF626 ZNF655 ZNF662 ZNF678 ZNF682 ZNF701 ZNF71 ZNF710 ZNF737 ZNF750 ZNF805 ZNF808 ZNF816 ZNF829 ZNF83 ZNF835 ZNF85 ZNF879 ZNF90 ZNF93 ZNF99 ZSCAN1 ZSCAN18 ZSWIM6

Column: 13059_2015_668_MOESM7_ESM.xlsx-Summary-motif; 13059_2015_668_MOESM7_ESM.xlsx-Detail-motif
Genes (31): BARHL2 BRCA1 CEBPB FOXL1 GFI1 HLF HNF1B HNF4A JUN MEF2A NFE2 NFIL3 NKX3-1 NR2F1 PBX1 POU2F2 PRDM1 REL RORA RUNX1 SOX2 SOX9 SPI1 SPIB SRF STAT1 STAT2 TCF7L2 TEAD1 TP53 TRIM63
